Gene lists read by software from the paper's tables and supplementary files (Rummagene). Names were converted to human gene symbols, whatever the organism studied; row order is not kept.

Genes (2350): SBNO1 EDEM2 FAM135A UNG DCUN1D2 ITGB4 DDX18 TGIF1 DKK1 CCDC121 SEPHS2 BTAF1 GALK2 TAF13 PIM2 PDSS1 NDUFA2 TBC1D23 RAD9A GALNT12 DEPDC7 HSPA9 MTCH2 MTF1 MAP3K5 ANKRD29 PTPMT1 DTWD2 LGALS9 IL10RB ATF4 TMEM230 AK2 TNFSF9 SSBP2 ZNF713 ZNF280D IQGAP2 COPB2 PCCA DNM1L RPS6KA3 SLC27A2 MRPL27 PBX3 MRS2 HSDL1 SAP30L PSMB10 PISD FBXL17 RALY ID2 STAM NAA10 DNAJC12 POP7 SWAP70 RMI2 SLC1A4 PLA2G10 EIF3D KGD4 HOXA11 NOS3 GMPPB DHRS7 ZRSR2 CNMD ATP2B4 LIPG BRSK1 IMPA2 ATF3 MAIP1 RND3 SNCAIP MIDN CLCF1 SUMO2 SERPINB1 NR4A2 BIRC3 MYH9 PTP4A3 NNT HERPUD1 ASIC1 CNOT3 ATP8B2 ANO9 UBFD1 LIN9 C1orf50 CNBP FAM149A SMARCC2 SGSH CDKN2B LMNA HELZ2 GTPBP2 SGK1 TBC1D2B DIS3L GLIS3 TRIM56 IRF2BPL GATA6 KPNB1 RHNO1 LYSMD2 FOS CLMB IFIT1 CCDC106 RALGPS1 QRSL1 GLO1 GMNN MRPL55 MTREX RAE1 FAM3C TMEM132A NUCB2 DLG5 HBEGF ATF6 CDC50B MND1 DNMT1 ABCF2 NDUFS8 SMU1 CHAF1B INO80C ADIPOR1 JAK1 PHYH ATP9A NR3C2 TM7SF2 MKNK1 EPS8L3 SMAD3 EFNA1 MYADML2 RPA3 UQCC4 COMMD4 TXNDC5 NFE2L3 SLC28A3 IDH3G SMS PJA2 SLC17A9 PPM1D OSBPL5 ILF2 PHLDA2 PSENEN APOBEC3B HIF1A SLMAP NUBP1 HNRNPDL KPNA4 TMEM248 FGD3 CORO2A ALDH7A1 ADORA2B INPP5A PEPD ESCO1 NEK6 SERPINE2 PSAP SNORC AKAP17A RND1 ZNF189 RPA1 MAEA CCNT1 SCMH1 EGR1 PPP3CC SLC52A3 MAP1LC3A GCNT3 GFPT1 ATXN2L NFKBIB PTPRB TSPYL2 STIM1 VCP SLC25A11 RASGRP3 SOS1 HOXB5 SLC41A2 CENPW COPG2 NUDT14 LAMA5 MARCHF6 CYP2S1 RCAN1 CENPF RNF4 UQCRC2 MAP3K11 COQ8A ALCAM PPIB S100A4 SRBD1 CHD1L RHOB SGO1 LUC7L XBP1 CDKN2A MAP1LC3B PGRMC1 FAM234A GOSR2 FAM91A1 TAMM41 SBK1 LIF ITSN2 SMAD6 DDX41 UBE2L6 NR6A1 ATP5PD MGAT1 FHL3 REG4 SRP68 TRIB2 ITGB3BP RPF1 SLX9 CEBPD SLC38A5 SPIDR TBL1X DUSP11 SLC35B1 PCF11 EXOSC7 PSMD12 GOLGA1 EMG1 CDK18 MARCKSL1 ARCN1 CYP1B1 KLF13 LARP1B BTF3L4 SIDT2 TERF2IP CASZ1 PLPP1 FARP1 STAP2 CAPS EIF6 POC5 VPS37B DRAM1 SHROOM3 MBOAT1 PYCR1 CMSS1 TTC39B FTSJ1 CTDSPL POLL B4GALT5 ZBTB22 FYN PLSCR1 VHL CCT5 UBE2E2 F5 RPLP1 EZR NFKBIA TSFM CXCL8 ZSWIM8 DYNC1I1 SLC41A3 ZNF775 FUCA1 TMPO HES5 HCFC1R1 TMT1B PPP2CA YPEL5 PDZK1IP1 ST6GALNAC4 FRMD8 ZYX CAPN9 NMT2 CLDN1 CEBPA CBY1 TYW1 MCF2L THYN1 ZCCHC14 SPG21 PRPH SLC31A2 BTBD16 FBXO31 MED6 SLC30A1 FASTK HID1 CRY1 TCAIM ANXA11 MXD4 TOR2A CALHM2 CEACAM1 UBA5 KIF4A NYAP2 RPN1 RIOK3 PRPF19 STT3B ADAMTSL4 PRP4K ABCC4 PEMT MT1A MECOM NLRX1 NCOA7 SDHAF3 ZDHHC1 BCLAF3 PLXNA1 IFI27 HLA-G AOC1 RFC4 NDUFAB1 MBNL2 CFAP97 ACKR4 ZNF622 RNF181 INTS8 SLC25A39 ZYG11B MOSPD1 RAB40B MCUR1 SEC23IP RINT1 GCHFR RIPOR1 APBB1IP NFKBIZ IL1B NDRG1 PURA ARB2A RDX JARID2 LOXL4 MRPS17 SYT7 CDHR5 PRKCD CNGA1 SLC25A37 CPOX PRNP TSNAX KRR1 ADGRG6 SLC6A9 NECTIN3 DBI CHD7 CHRNA5 GART GRIN1 UBE2E1 JAG1 SPPL2A MAPK3 HOXC4 ARL6IP6 BMAL1 FAM89B TARBP1 DEPP1 RAB1A PHKA1 CASP7 POLR3K POLD1 ZBTB49 REST DOLPP1 ATF2 GNPAT TMED9 ERBB3 SPC25 KIF22 RABAC1 RPH3AL ARL8B CTCF KPNA6 TBCD TRMT61A BICRAL IRF1 ZHX2 SPAG5 IFI6 TPPP3 NIPSNAP2 KIAA2013 PSMC4 SPCS3 TKT MIS18BP1 INTS12 CD9 STARD5 RMI1 C1orf21 SLC45A3 HBP1 CGGBP1 TAPBPL DUSP16 TWSG1 TXNRD1 SRA1 CREB3L2 SPRR3 STX5 MCCC1 FRAS1 CKAP5 CSTF1 IER2 RWDD2B SELENOW FAM117B GNL3 COQ3 PPRC1 SIL1 PLAAT4 DERA GLRX2 ENC1 CTSH PCLAF MATN2 PAOX RPL3 AKAP1 SLC7A5 ELMO3 DCK FBXO34 MCM5 SORT1 STK11IP HOPX CCNB2 AGR3 DHX33 GCH1 CHIC2 PYROXD2 UBR4 RCN2 CMBL AQP3 CTDP1 P3H2 GTF2B ACAT1 DENND5B UBE2D3 IRF9 FAM81B DUSP1 PTPRT SIRT5 FANCE LACTB FOXM1 TRMT5 COL6A5 BCL10 POLR3GL DHDDS MEF2A CLDN12 CD68 PCK2 GNA15 PDZK1 ZDHHC24 MRPL24 PABPN1L MMP7 DNAJC5 BTBD2 HSPA5 TRIB3 LAT2 OSCP1 SPAG4 STMN1 ADD3 TRIB1 SPIN4 SEC23A GPAT3 SERPINA3 ILKAP DLGAP5 LPIN2 WNT10A HGS SETD3 IFIH1 ZNF680 SH3YL1 RARA AUTS2 FOXA2 TEX264 PTK7 FOXP4 PTGS2 BIRC5 AFAP1 TIA1 CEBPG FOSB FKBP14 GPT2 JADE2 SLC25A3 CASD1 PLAA MANF ZC3H15 PTGR1 RBX1 AEN TP53RK NKAP MTFP1 FAM174B ACADVL LGALSL S100A16 TFCP2 ASF1A NR2F1 HUS1 TIMM17A ERAP2 GINS2 HDGF SERPINB6 MPPE1 TCP1 SLC40A1 ZNF467 YME1L1 PMPCA GPHRB ZNF329 CD83 SPINDOC OSGEPL1 FERMT2 SESTD1 WDR45 LIMS2 CLRN3 CCNL1 U2AF1 AP1S2 DRG1 LIAS SEC13 EPHA10 COA1 INTS7 TSPAN14 GADD45G CFH QSOX2 LYPLAL1 PFN4 PDXK MYB PPA1 NMB AUP1 CSF2 CD200 ABCC1 CAT SNX5 LARP4B PSAT1 MAGOH MCM2 ABHD15 PRKRA H2BC5 ING3 IFT43 ZBTB4 ANKRD37 IL1A SMIM26 TNFAIP1 SPRY1 ACSM3 ATPAF1 TRIM16 NHLRC3 ITGA1 IL11RA TIMP2 UBE3C LCN2 TNIP1 ZDHHC2 ANKRD35 PRSS3 AGO2 RASD1 RAB3IL1 ACO2 ZNF185 MX1 CHLSN JAK2 MSANTD3 SF3B5 ETFDH PYCARD KIF2C MPZL3 PLEKHG1 DEDD CKAP4 VKORC1L1 TRAF5 OIP5 ENTPD7 AJUBA SLC7A6 COPG1 PPP1R35 EIF2B3 LAMP3 TRUB1 OGFOD1 NPC1 NINJ1 B3GALNT2 HMGCS1 RPS15 CDK7 JKAMP CCND3 UBE2I PPP4R3A TRIM4 PRKAR1A DDX60 ATG7 RPAIN CPEB4 IFI35 SCD NUB1 SLC66A3 SP100 PDLIM7 MOAP1 SOCS4 GSTA4 PPT1 CRAT WDR37 IRF2BP2 F11R POGK HEATR5B CXADR TJP2 TFPI PPP1R15A VEGFA NAGPA DCBLD2 COXFA4L3 MTARC1 RPS26 CCDC15 IDNK ZNF32 SLFN5 DENND6A RHOQ MBIP MAP3K3 LIMA1 UMAD1 BSG SACK1H SNRPB2 GDA SOBP EPSTI1 SLC1A1 HSD17B2 CHDH PLCD3 CLK1 IQCC FCGRT CENPX SSR2 ATP6V1B1 MED8 MRPL2 MLX SLCO4A1 SLC25A1 SLC8A2 CLTC NUP58 GHITM SMAP1 MARVELD3 DENND5A GDPGP1 BHLHE40 PIK3CA AP3S1 SAFB IVNS1ABP NTAN1 GSTA2 XKR6 BTG2 MAP4K2 CTNNB1 TSPAN8 SRD5A1 RGS16 SLC2A12 TMEM140 DYRK3 GOT1 DBNDD1 LGALS3 PCMTD1 SHFL SPRY4 REEP6 UBE3D NFKB1 CMTM4 BLTP3A ARID4B GBP1 ANXA1 PFKFB3 FOXO1 PBK NCAPG2 ZMYM5 DDC CYP4B1 ISG15 IDH1 PSMA4 GALNT11 FASN OLAH COL12A1 IFI44L KDELR2 PCDHGB6 NRARP MORF4L2 CLEC3A RIGI KBTBD11 PALB2 TUBA1A AFAP1L2 KLF10 CYP2D6 ZFP62 PPM1M TPD52L2 TMEM216 RAD23A HOXC13 PFN2 ST3GAL4 EOLA2 MAST2 MCM3 CLIC3 IFRD1 PELO DECR2 RPUSD3 IRF6 IGFLR1 CA9 KATNB1 VIL1 STRIP1 SLC38A11 MED10 NCOA5 ZNF184 NME4 ACVR2A PRPF18 TGFBI ZNF766 PIM3 HSP90B1 YRDC DROSHA CFD ARFGAP3 ARHGAP42 QSOX1 ACOX1 EDN1 ATG101 NNMT EFHD2 RORA ITGAV KHDC4 PTPRF OPTN UBR1 PPA2 SLC9A1 PROS1 C12orf75 NFKB2 TMEM214 ADRA2A CKMT1A CCL22 NAB1 TMED1 CLYBL NDUFAF2 GSK3B SFN PIN1 HNMT EBNA1BP2 NOA1 INF2 NPRL3 PTGES2 PSMD14 HNRNPA2B1 IFITM1 HES1 KIF27 BIRC2 MTAP CAVIN1 ASCL2 TRMT112 VEGFB ADAM17 PLBD1 LRIG1 NAMPT DDX5 GOLPH3L CAMK2G SH2D3A MOGS ENKD1 ATF5 MRAP2 GPATCH2 EXOC4 SHTN1 ZFAND2A FHL2 ARHGEF17 TEDC2 MPC1 HMMR TMEM208 PIN4 ADH1A TMEM164 ANXA2 RIPK2 ARRB1 ZNF697 DUS3L PARL FOXN3 EIF2B5 UCHL3 ZNF324 ZNF200 TSNARE1 DCXR RHBDD1 TXNDC15 ZFP90 CCND1 YARS2 FFAR4 DIXDC1 ZNF565 POLR3B H2AC6 UAP1 FUT3 SEC61G PCNA TMEM160 SESN2 ACP2 SQSTM1 FCSK GGA2 HOXB8 STX1A MERTK ITPKC SPRED1 SMIM14 ANKRD22 CEMIP ABCG2 INO80B CCDC167 MPHOSPH10 EHD1 IQCB1 PTRH1 PLAUR SUPV3L1 EPHX1 SLC7A11 TFDP1 PSME4 FHDC1 UPP1 UBE2T PDCD6IP WASHC5 ESYT2 SERTAD2 TEX30 SNRNP27 PHF5A NCAPD2 ARHGEF3 GORASP2 EPN2 DOCK11 ZDHHC16 DDIT4 PPP1R14B MTG1 NR1H3 SLC3A1 SPNS1 LPAR6 LAGE3 SLC22A23 CNOT10 UTP18 PDCD2L IGFBP4 NASP PRC1 PLAC8 HPF1 EPHA1 TCERG1 DYRK2 CXCL6 MEAF6 CGNL1 RHOF PRSS22 KLHL42 NRBF2 FKBP1A TM4SF4 CTSZ NMUR2 TTYH3 PI4KB ARL2 IFITM2 FOXQ1 SLC44A2 EIF4G2 FCGR2A STEAP1 ARL4A TSPAN17 PJA1 TSLIG3C BNIP2 PWWP2B ROR1 ZPR1 SLC7A7 FANCI LXN HSD17B10 TICAM1 IGFBPL1 PDZD8 SLC7A2 SYVN1 ATAT1 CASP6 CHST4 STK17A STK40 ZNFX1 JMY RNF41 WRNIP1 SYNE4 ARSD USP7 TCN2 KRT7 ZNF202 ARMCX6 ARL1 PDE3B EAF2 ABITRAM TBC1D15 MT1X FLOT2 GASK1B SLC37A4 NGRN NDEL1 ST3GAL2 INTS5 TK1 TMEM109 TDP2 BLOC1S2 XDH CDC7 ARHGAP32 MRPL44 ARMC8 TATDN3 ARG2 PCGF1 CD99L2 BASP1 ST3GAL1 TBC1D8 GYG1 PABPC1L GSE1 TELO2 GRB14 TCEAL4 UCHL5 CRB3 SMIM11 ZCCHC10 GATA2 IFNAR1 SRM ERBB2 POLR3G DPH3 SRSF2 ATG4B PIP5K1B GMPPA PTGES3L-AARSD1 CCNH SMCO4 COL18A1 DUSP6 ABHD5 RCN1 GOLGA2 ACSL5 TIMM8A CDC26 EOLA1 LPCAT2 CDV3 DDX49 TPM3 RGS12 ISG20 TMEM125 PKP4 TYMP SEC31A BNIP3L TMEM91 TMEM35B OR2T6 AKR7A2 MOB1B PLIN3 ZNF555 IAH1 FLRT3 UBL5 EPHB6 PGAP3 CTSB NIPSNAP3A ZNF226 PIGA PROM2 PRR15L KLHL5 EDF1 DLD UBXN6 LYN SENP5 TRAM1 TMEM14A EPC2 ARL5B SNAPC4 FANCL PARP14 TCN1 SELENOK VIPR1 PDIA6 SUMO1 XAF1 DYNC2I1 CBX6 NT5E KLK3 C5 CDKN1B SERPINB5 PUM3 TMEM256 MKRN2 TCEAL3 DERL2 ASF1B TM4SF1 PSMD11 SAT2 FAM131A FOXC1 DNAJC3 EGFR WARS1 JUNB CD14 ARHGDIB ARPC5 ALDH1A3 IL17C SVIL CBR1 OSBPL10 TIMM10B RIOK1 APOH SAT1 ITPKA TMBIM1 ALDH3B1 ASS1 PEX11B CEP78 GPRC5A ITPK1 MAP2K1 NIBAN2 PRSS1 FAM111A CCL20 MTIF3 ANO6 PC PLIN2 STAMBP MGMT RBPMS2 PHLDA1 DDAH1 GABRB3 ATP6V0E2 BKGD ELF3 OR5AS1 RNFT1 B9D1 DUSP8 TRAPPC4 FBXW8 HADH CXCR4 TGIF2 MXD3 IER3 LTF SLC27A3 CHORDC1 ARID3A KCNE5 RAB26 PRKAG2 ZNF800 TTC33 PDLIM5 CLIC4 MNAT1 DNAJC7 SLC25A23 ARPIN ANAPC10 ARHGAP33 SOSTDC1 NOAZFP RNF145 MDN1 KYAT3 FAABTP BCL9L ACOT7 OCIAD2 PIWIL4 GRTP1 EPHA2 RRAS2 SLC9A7 BNIP1 EIF3M ASB7 PIH1D1 E2F2 BCAT2 LRATD2 ZNRD2 PSMA5 PER2 CDK17 DGCR8 RAB27B SEC24C HEY1 SELENOI ASNSD1 TXNL1 SQOR ARMCX3 ATG3 INIP PHF7 RDH10 FOXRED1 MACROD1 COPE STX7 S100A10 PAAF1 ADPRS TMEM41A PLAU ALG2 KDELR1 ERMP1 NDRG2 COG3 PARP2 MIA3 CNOT12 CARHSP1 KANK2 TESC PDE4D ITGB5 IRS1 CGN MSMO1 CRACR2B BOD1 ARFGAP1 NME1-NME2 HK1 HSBP1 SLC7A1 TMEM43 TNFAIP8 PITRM1 P4HA2 NIBAN1 SNAP47 GTF3C1 MMD MGST1 HMGCS2 MIMS2 NYNRIN MT1G MIDEAS AZGP1 CAPN13 PTPRO DPAGT1 AMZ2 RNF11 WDR41 AP5M1 AFF1 NSUN6 SORBS3 TIMELESS FBXO16 CETN2 ACSL1 GLCE PSMD1 DEGS1 TNFAIP3 ONECUT2 CHPF MCTP1 EPS8 TRIM33 NKRF SEC16A CCNYL1 SUMF1 RRM1 GRHPR IL13RA1 ANXA3 PHF11 TRPM4 LPIN1 PPP1R1B MASTL GOLGA3 LARP6 MYADM FHIP2A H2BC12 ALDH5A1 SHMT1 CEBPB SARAF ANXA13 SERPINF2 SPRR2D ERP27 SRPRB CINP UBAC1 GPX3 MRPS9 ARL14 RABL6 PHKB CDK4 IRF7 PHGR1 CD82 MOB3B SH3PXD2A LRP10 DENND2B UHMK1 SLC35G2 ARMC5 NFIX VASN GULP1 UAP1L1 BEND7 IFIT3 PMM1 CD34 PREB PIERCE1 BAIAP2L1 OAS1 UBE2M MAPK1 AQP5 SAR1B PLIN4 PTPRE DSTYK WDR55 CERK NABP1 WDR54 GPR108 RALGDS UTP11 LIPA GEM RNF144B HPS3 ESPL1 RIOK2 CFTR MTURN DSCC1 GBP4 OSGEP DCUN1D3 CENATAC JUP PLCG2 PNKD OSR1 IL4R LONRF2 BHLHE41 AKNA U2AF2 SSPN MAP2 GLRX3 MED7 BARD1 PET100 THEM6 WFDC2 SLC16A3 ADSS1 EDEM1 GJB2 SLC9D1 LAMB3 PLLP PSMB9 PITX2 ATP2A2 HLA-B CLOCK SHMT2 CRLF1 ZW10 PPFIBP2 RDH11 AXIN1 TCEAL9 TOP2A PSMD7 IBA57 KLHL35 MFAP3 MYD88 MYG1 CNN3 SLC25A40 PRPSAP2 CTH KLK10 MSH6 WDR48 UBE4B DSG2 UFM1 CRELD2 THAP1 THNSL2 TMEM168 ICAM1 PRMT1 ACO1 TP53BP1 MAOA PDIA4 RRM2 SPA17 PPP2R1A INPP1 GALR2 LTBP3 RALGAPA2 EMP3 PLAAT3 CDIN1 ARF4 SEMA3A GON7 DDI2 ZNF16 SPCS2 CYP3A7 UXT RWDD2A CKS2 PKP2 ABCF3 MAPKAPK5 GNAS KIF18A LRRC20 ZNF280C GPBP1 SIRAL1 XPOT EIF2B2 CXCL2 DOCK1 VLDLR UBE2L3 CDK2AP2 TBC1D17 PPP1R10 TASP1 ACP3 PIP4K2C ALG11 DYNLT2B DDX56 EGR2 DUSP3 ABCB10 RPS28 RCOR3 NIPSNAP1 TBL2 KCTD3 WSB2 RPF2 CFAP69 RXRA ZDHHC14 PSMA1 UROD RRP9 MX2 NSUN2 FAN1 NPC2 HEATR1 ZCCHC8 NUP153 MRPL42 GJB3 TMEM39A SLC44A3 NAA35 SYTL2 RTCA DUSP2 SEPHS1 PLEKHA1 NOC4L DNAJB9 PLEK2 AGGF1 MBTPS1 ADH1C KYNU ABCA1 PHACTR2 HEXB HMGB3 RAVER2 ZNF75D ABTB2 AFTPH GCLM CDK19 TOP2B THAP6 C5orf22 TUBB2B CIRSR SERPINB7 PFDN6 SDCBP WWC1 CCS RABGEF1 FKBP4 CDC37 RBM17 CCNC ELOC PDS5B SNU13 DUT SLC2A6 PPP1R14D BPHL CNTRL TMEM116 MGST2 NFIL3 QPCTL ABHD4 CPNE8 LIMCH1 MED14 ANKRD9 FAM162A GPR37 SRRT PDIA3 PABPC3 MAP3K8 PTPRH C1orf122 EI24 RRP12 NGEF TRNP1 ENDOG MRRF SGPP2 ECI1 HNRNPA1 RASL11A SPR SH3GLB1 ANAPC13 PHRF1 LMTK3 DSTN ARNT HSPA13 EFCAB14 WIPI1 PPM1K RARRES1 CLDND1 FAM81A WDR35 NOTCH1 EIF3J CSGALNACT2 TAFAZZIN MYDGF VPS26A PNN PLXNB1 HSPA8 KARS1 ELK1 RPL34 DUSP5 LZTFL1 TOMM34 PAQR4 SLC18B1 COPRS PHLPP2 SMIM30 ANXA10 COA3 MTO1 TMEM106B ANKRD11 DDX59 SLC50A1 TNFRSF1A TMPRSS12 MUTYH THOC3 SLC16A4 LDLR PARP12 TRPV6 RABEPK WFS1 FGFR3 TMEM139 STK38 IL32 PAF1 POTEG RNF148 TIFA LAMC2 AKR1C2 MCM6 TRAPPC13 BLVRB CA12 ATP7B CALM1 CXCL1 ATP23 TIPIN TMEM79 MARS1 CAPRIN2 OASL KRTCAP3 PRMT5 TBC1D9 TLNRD1 ADK TMED5 TYMS UBALD1 ZNF827 ACAA2 PITPNA TAGLN3 THOC5 POLG2 PPP6R3 UBC NHSL3 AGTRAP MOB3C WWP1 NUTF2 HYOU1 ACAA1 SRPK1 BCL3 IDS LTBP4 ETFRF1 SLC10A7 SNAP23 EIF4A2 TENT5A SPHK2 ZNF417 NDRG3 FOXO3 AHCYL2 ARIH1 STAT1 CHMP2B INPP5E VGLL1 ESAM IL22RA1 SAMD1 UGT1A8 CEP164 FERRY3 NQO2 CPEB2 FGGY LRRC49 SAMD10 HMCES HES6 ALDH3A2 CPEB3 NDUFS2 ECT2 P4HB WDFY2 F3 LIG1 WRN DNAJB11 CD2BP2 HEPACAM2 PGAP2 FAM110C ANTKMT NOLC1 ETV5 CDK1 KLHL12 RERE KCNMB2 PICALM MSL2 RPAP3 POLM S100P CORO1C PUSL1 IL23A MPI BCAR1 PCGF6 KLHL29 IER5 JUN COMMD8 SUMO3 LRRC31 SLC7A6OS IDE SPAG1 GABARAPL2 MAFB NTN4 SLC3A2 FHOD1 TMEM50B RHOU GRIP2 ZIC2 ABTB1 MTMR11 RIOX2 UPF1 ZDHHC9 LRRC1 DISP1 HPGD AK3 COG1 MLF2 ICA1 ZNRF3 ZNF250 PDF USP18 HAX1 IFNAR2-IL10RB NUP205 GLMP MT1F CAV2 PPIG THAP4 UCP2 SURF6 SRPK2 IL15RA PFDN4 NICOL1 NDUFAF7 TPBG CTHRC1 MTFR1 FAM3D IFI16 IL17RB HS3ST1 ESD MFF YIPF3 FICD NSMCE4A SSX2IP OARD1 NDST2 AQP11 MMEL1 DUSP23 ERLIN2 SENP2 CDCA7 TAOK3 ANKLE2 ATG4C NECAP1 WDFY1 KIAA1671 ECD PVR STAT2 CARS1 CAV1 ZNF664 TRAF3IP2 GRAMD1B PHTF2 SPTY2D1 VWA1 RPS19BP1 ATG14 RAP1GAP DEPTOR ADSS2 MON1B ADD1 ZNF410 VPS50 PDGFC UTP14A ANXA5 WDSUB1 SCAF4 SLC24A1 MYH10 PTPN1 LANCL1 GRAMD1A POU2F1 SEC23B PARPBP PROX1 UTRN NOX1 OR4K15 HGD S100A3 SIX5 ZBTB39 H1-2 ITFG1 TMEM62 CX3CL1 UTY CEP131 PDXDC1 PACC1 TCEA3 SLC39A11 TMEM147 UNC119 ADCY3 CHAC1 MED27 RAB11FIP1 WAC PI3 HEBP1 ARL6IP5 BCAS1 UBASH3B ERO1B TNFSF10 THOC6 SERTAD1 C3orf52 SEC14L1 MEIS2 ADAMTS6 CXCL16 CNIH4 SLC5A1 TFIP11 RHOC RNF167 OTUD4 SLC39A14 KLHL2 GPER1 ERLEC1 TUBB2A SERPINI1 VTI1B GLRX CPAP PABPC1 SPG11 PHF2 ESRP1 CNOT9 FGFR4 FBP1 SLC25A13 MOCOS NFXL1 HM13 ARID2 KITLG CD79B RHBDF2 DNAL1 HDDC3 MINDY3 GSTO2 ITM2C PDIA5 PHOSPHO2 PSMG1 IL6ST SRP54 SLC29A4 TMEM243 NPTN TFDP2 RNF168 RBM18 CCNG1 NACC2 EHHADH FN3KRP APBB3 SLC35E1 IRF3 GNA13 EFCAB11 FAM43A DHRS9 ADRM1 RAPGEF3 GRPEL2 CBX8 CYP3A5 PATL1 EMP1 RTN4IP1 TMEM41B LYAR HIVEP1 TMEM150A ELOVL6 ATG9A AHCYL1 DENND2D IFITM3 DNAJA1 FUT2 IFIT2 OVOL1 SIGMAR1 CKB MAFF TMEM177 NIFK GAD1 TTPAL XPO7 RBIS TLE4 CALB2 FGF9 ALOX5AP MSRB2 RHOT1 PANX2 CRYZ ARID3B CDH15 CTSO ERAP1 MPV17L2 SCYL1 ZC3H12C ZFP36 ACCS APH1B AXL MCM7 CFAP300 TATDN2 TMPRSS2 BBS2 BAZ1A SPATA2 PSD4 SERPINB8 SH3GL1 PCDHGA10 DESI1 ARHGEF16 ZNF503 CNOT8 SYAP1 NFE2L1 GDF15 APBA3 HKDC1 MT1E GPBP1L1 CD47 CCDC59 IMPA1 BBIP1 LMO4 EXOSC1 KDM6B EHD4 GET1 RECQL4 RGR ZBTB7C KTI12 SUMF2 ID1 PRXL2A HMBOX1 TGFB2 CTDSPL2 SLC15A3 TCFL5 LRRC75B MAP4K3 MUC20 DHRS3 TMF1 SUN2 GLE1 TBC1D10A RAB35 PODXL DPYSL2 CRIP2 HSCB SLC14A1 SMOX PARM1 IFT38 IL4I1 YEATS4 PGLYRP2 LRP5 UBQLN1 TUBA4A SOX9 HILPDA TSC22D3 RASSF9 SMPDL3A PIEZO1 SEC61A1 RRBP1 TSPAN9 RIN2 GBP2 EIF3B LAMA3 CCDC32 SDC4 CACNB3 GSTK1 RBM28 ANXA9 STK10 TMCO1 SLC30A6 SORL1 PCDHB14 GTPBP4 PHLDB1 PGM3 INO80 BCL11B TNFRSF21 STK17B NAPA ACAD10 SKP2 RUNX2 OXR1 PRTFDC1 P2RY2 SRP19 ATG5 PKIB PEX16 CCRL2 UTP14C SIAH2 SSH3 GJB1 STAT5A POLR3C MATK ABRACL CCNO UBN2 CALU SELENOS VMA12 EIF4H DENND11 ERRFI1 HSPB1 SEPTIN9 RAD23B GPC4 SLC45A1 RRAGA PLEKHB1 ANO10 PWP1 DOLK NSL1 PTPN2 PLK4 EXOC1 VBP1 S100A14 GMEB2 ZXDA TFG ITSN1 CNTNAP2 LITAF WNK4 SLC25A24 DYRK4 GNG5 CEP55 TMEM144 KIAA0586 RBL2 CHST14 FASTKD5 ZG16B CDK20 FSCN1 NOSTRIN STIL USP30 ECHDC2 TMEM135 ANKRD36B HAT1 TIMM29 C2CD2 BIN1 BUB1 H4C8 KLHL25 ANKRD33 BUB3 RBM39 COL16A1 PIK3C2B ZC3H12A PITPNB ARAF DOK4 TDG AGRN MYO6 S100A11 ANLN SULT1A2 GABARAPL1 SAV1 COMT SDC1 CYB5R1 EPHB4 RNPEP CSRNP1 CFDP1 NUSAP1 NTSR1 RTRAF CAB39 CMTM3 UGGT2 NUDT7 PSMC2 NECAP2 SOWAHC AP3M2 ATP5MC1 SLC38A1 CFAP144 SLC39A8 BAIAP2 PLPP3 DPY19L3 SDF2L1 FAIM SPIRE1 ZNF165 VCL EAPP ZNF460 ANKRA2 FBXO4 TADA1 ERN2 ASPM TMEM38B SPRR1A ZNF383 RELB SNTB2 DNAJC25 NR2C2AP SLC25A25 GPN2 GNPDA1 COPB1 ITCH DHX58 MTHFR PPP2CB SLC8B1 TAF5L PALS2 SH2B3 BET1 MBNL1 CDKN3 FAM216A ZSCAN31 GMPR2 CASP4 CXCL10 TOM1L1
Column: jjaa022_suppl_supplementary_file_2.xlsx-IL1b_p_0_05-Unnamed_5
Caption: I IFN signature genes that encode antiviral and inflammatory mediators32,35 [Supplementary Figure 1B and **Supplementary File 3**]  Click here for additional data file

Genes (1647): TCFL5 RAP1GAP CARD9 IL32 RXRA FASTKD5 MTRF1L TNFAIP3 TRAF3 ERO1A TXNRD1 TRMT11 IFIT3 HECTD1 ELOVL1 ZMIZ2 USP16 ANKRD13A CXCL2 PRSS3 CCND3 CBLC NCEH1 CCNA2 PMEPA1 TEAD2 RHOD NEDD4L RIPK2 RRP7A ATF5 THAP10 DEPDC7 ANXA5 RNASEH2A DPH3 CAV1 SLC25A15 MORF4L2 SLC22A4 TPD52 GPR137 FICD BNIP2 SPAG9 HNRNPC IGBP1 ANXA10 PSEN1 BMS1 MUC1 ZNF318 SPCS3 LRG1 NFE2L1 ZFYVE21 HEATR1 HOXB8 RACGAP1 SLC29A1 RAD23A HSD17B2 MALL NUDT14 IDS ABHD12 ACOT4 IKBKE HS1BP3 ZNF165 SRPRB NDUFB3 LRRC45 CCNL1 MARCKSL1 RIN2 NDRG2 MPV17 CXCL8 RASSF7 DYRK2 POLE2 FBXW7 ELP4 NFKB1 SELENOK TACC3 CYP2S1 ARHGAP23 CDK19 LTBP4 LRP5 PEDS1 TRIM5 ZSWIM4 TNFSF10 RBFOX2 SESN1 DDX11 AGR3 MUC20 MRI1 CCDC28A GEM COMMD6 RBBP7 ZBTB43 PMAIP1 LBR CSRNP1 WDR75 TTC27 EHD1 CEBPB RWDD2A ATP23 RRP15 ALAD PLD1 POLR1G IFI6 PAPSS1 CTSH UGT1A8 XRCC3 KCTD3 CHORDC1 PPP1R15A BCCIP SLC4A7 PLCXD1 GATA2 YBX3 ESYT1 LTBP3 ELK4 TBK1 MXD1 MITD1 WASHC5 HMGCS1 XRCC5 SERPINB8 BTBD3 HSPA5 IL15 TAPBP ASCC3 ANAPC5 GTF2F2 PRKAB1 HFE PTMS SLC5A1 EDN1 RGS2 GPC4 ALDH3B1 CTDSPL SLC35F2 NMRAL1 P4HTM FGF9 H1-0 STMN3 MCM5 PCGF2 MCL1 COMMD7 ZFAND2A NR2F2 MYB HADH HLA-F ATG9A HMGCS2 ATP2B4 LAMA3 FAM91A1 CD58 EIF4B KYNU RASSF5 GNA12 CDCA3 RSAD2 STAT5A PGM1 MAFF PSMB10 HK1 MYADM NFIB POLE PYGB TMED9 PCNA IRAK2 FAM3C TRIM47 IFIT5 CDKN2B B4GALT4 INO80C KIDINS220 APBA3 IFITM2 NSMCE4A AK3 SF3A2 MCM2 TMPRSS2 NDUFA2 NOSTRIN ARHGAP19 CLDN12 FOXN3 AGO2 DKK1 SORT1 UBE2J1 NAB1 RND1 BCL2L13 S100A3 WARS1 TMEM9 APEH TST PCMT1 ILDR1 EIF5B EXT1 NSUN4 COMMD4 BLOC1S4 SFT2D2 YIPF6 PPP1R7 HYLS1 VNN1 SRF PTPN12 ETV4 INPP1 COPS7A DPYSL2 CHAMP1 SELENOS SLC25A6 IFIH1 HINT2 JADE1 ZNF562 AURKA NFKBIZ MPST PEX7 DHTKD1 TMEM43 RRP12 SERPINB1 PRPSAP1 LOXL4 HGS CDC25B IFRD1 GTF2E2 POGLUT3 ADD3 ECM1 NTSR1 ZNF30 CDK6 PNO1 POLR2G BCAT2 DIS3L CRB3 LLPH KIAA1191 SMARCD2 FBXW11 ATP5F1D GNL3L ATF6 GJB1 CPT2 DENND11 COQ5 PRC1 JOSD1 CDC14B LETMD1 FBXO4 TMF1 DGKQ RAD54B COPZ1 HCFC1R1 DCXR HK2 PNPLA8 BRCC3 ZFAND5 MCM3 PELO PEBP1 ARL14 ABLIM1 ZNFX1 DSCC1 DUSP16 CAT ALDH3A2 TSC22D1 MTAP SCNN1A PIEZO1 SLC16A5 MYOM3 PKN1 PTBP3 NME3 DNAJC12 PIGB ACSM3 TIMELESS MET TMUB1 BTN2A1 ATP10B NPC1 OXSR1 ITGB1BP1 MED25 POLR1F FAM135A NHERF1 SLC71A1 TRIM16 PRKAA1 CFLAR PTGR1 TRMT5 PC CHST14 SLC7A11 FOXO4 SIDT2 CHSY1 MRPL34 MED10 CRYZL1 PTGS2 ID2 MRPL38 GINS2 SAMD9 ALG13 TOMM7 C2CD2 SUOX TBL2 SYT15 TTYH3 ARL5B DPY30 TMEM143 OPA3 ADAM19 TCEAL8 CA12 GRB14 USF1 TMT1B SUPV3L1 PIGA SLC2A6 SACK1D TIPE3 CLRN3 E2F2 ZNF697 RAB9A KRT20 BTG3 ALDH1A1 TRIM39 MCM6 SELENOI BTN3A3 ULBP2 PSMB5 SEC14L2 LSS NCK1 DNAL4 CDKN3 ATP5PF COL16A1 FSIP1 NABP1 CAPRIN2 YPEL3 IL10RB PEPD PPP1CA F5 TACSTD2 CRIP2 LFNG XAF1 PMM2 ZNF286A PPFIBP2 PARD6B PLAUR PITPNB AIP TOR2A HOXC6 KCNK6 NR2F6 PSMC2 ARIH1 EXO1 ANO6 CLDN1 CRY1 NAT14 DAG1 NXT1 PROM2 IFITM3 RFC5 NAE1 MX1 FOXD2 ANKRD22 GPN2 NDUFA8 LMO4 CCN2 TNFRSF6B ACAD8 ARL6IP6 FANCG RPL37A DERA ZNF789 CEP135 ADORA2B NASP HJURP PPIC GIPC1 NOC3L ABCA7 EEF1AKMT1 LRRC1 JAK1 NUAK2 MAPK3 FAM117B CACYBP CAPN5 FARS2 TRIP13 RPL7L1 E2F3 IDH1 S100A2 CTSE TMEM62 IER3 PARP10 CDR2 ERGIC3 PDXK OMA1 MANSC1 KDM1A COPG2 PBK SMYD2 ARSD BAIAP2L2 MAP2K3 PANK1 ANAPC13 RARRES2 IL15RA ETFRF1 TCN1 UBAP2L OASL TMEM160 UBE2G2 MRPS33 SPIRE2 ATP5F1A GPER1 CREB3L2 SLC25A20 SECISBP2 CENPK EDC4 ZNF219 YRDC UEVLD ZGPAT DYNLL2 PDPK1 OAS1 BTG2 PTRH2 DHX37 PODXL2 CEACAM1 HEBP1 LPIN1 CTTNBP2NL EMP1 CORO1B CD47 SNX17 NIF3L1 USP18 YWHAH NAGK SLC66A3 KIF12 MRPL40 NUCB1 HERPUD1 SH3KBP1 ARMC7 IFI44L OGFR JOSD2 UNG FN3KRP GORASP1 DNAJC3 CCNC CLCF1 PPP2R1A NELFB BCAP31 NOLC1 NR1H3 NSUN2 NIBAN2 MLST8 CCDC34 ADH1A CMTM7 ARID5B AKR7A2 SCARB2 HLA-A ZNF488 IGFL4 GCLC PLSCR1 NT5DC2 MAP3K20 NOP16 LRP11 SRC KLF4 TRIM22 PI4K2B TEX264 TXNRD2 STRADB ALDH7A1 NAA38 TJP3 SFXN5 SHKBP1 MRPL23 IFNAR2 NAXE TMEM54 BAG5 RFX5 MMUT DHRS11 DDX60L PELI1 COMMD9 DDX27 VASN SUMO3 ANTXR2 BCL2L15 CKB IGSF3 DNAJA1 RPP40 CHCHD10 PRIM1 ITGB3BP KLF9 ZBTB46 SH3GLB2 SCO2 PLK2 YME1L1 ATF6B UCHL3 CD14 PPIL3 SUCLG1 TMEM218 TFF1 SMC2 MANF MX2 SPINK1 PLAAT3 NQO2 PEX2 CYTH1 COG3 TNFAIP1 MCM10 SLC3A1 LAMC1 UBIAD1 CHAF1B DUSP5 CPNE1 ANP32B UCP2 SQOR ANKFY1 SGPP2 BRI3 SLK CMBL FAM43A USO1 GBP1 UBL4A CUTA GBA1 ZDHHC12 NECTIN3 SLC43A2 GLCE TBC1D17 TRIM25 EBAG9 FHL3 NEK6 AEN GLOD4 VMP1 AVL9 SOWAHA PEX11B RHOQ ACADM EIF2AK1 SIRT5 VRK1 PGM3 FAM107B CDKN1A OAS2 TMBIM1 MANBA LRBA IL1RN ATPAF1 RND3 ABCA2 SNX7 MCRIP2 GK COQ10B UBD RELB SMYD4 RTKN AKAP17A IAH1 RAB26 CMTM3 DERL2 SMPDL3A CCNI RMI1 ZNF783 CFD CTNNBIP1 PUS7 NDUFB5 ACYP1 MPPE1 PPP1R1B TMEM187 CCRL2 STARD7 FAM3A STAT1 AKTIP SERP1 ZCCHC14 CASP6 ADAM8 ZNF513 FCGRT MDH1 AZI2 CBLL1 HYOU1 COQ9 AP1B1 MAP3K6 FNDC3B IFI35 TRIM15 PPM1F CRIP1 POLD1 SLC35G2 MED1 SLC15A3 PCGF6 CCNYL1 RHBDF2 RARRES1 LAMA5 PAWR MYO10 ICAM2 SLC33A1 TNFRSF10B OCRL RPL34 DDX10 LIG1 BSG MTBP SSR1 ZYX TSPAN9 TNFAIP8 EPHX1 IL1R2 BCAS1 CYP3A7 COG6 LSM4 ACOX1 COMMD5 MT1X CD9 CA2 NRAS TCEA3 RO60 TMEM165 MSH6 HNMT KPNA4 CYP4B1 TXNIP ZNF33B ALG11 SP110 MRPL41 UBE2K VWA1 TENT4B EHHADH SC5D BTG1 CTSD PLEKHG4 KLHL5 LRRC20 ERICH1 CALM1 DOK4 FAABTP SDHAF3 DNAJC10 SNF8 RIGI RCOR3 SLC2A10 NABP2 IGFBP4 NOCT CNN3 VDR TNFRSF11B DYNC2I2 TMEM158 LMNA POC1A TCHP RABAC1 CRLF3 XYLT2 GSK3B MMAA DSC2 P4HA1 TMEM209 UBE2L6 ADAM17 NCOA7 ICMT IFNAR1 NFKB2 ABHD2 CHEK1 D2HGDH DHRS4 COMTD1 ADCY3 AGBL5 DEGS2 KRT13 CXCL6 ANXA2 CXCR4 ADGRG1 NFKBIE CAPN2 MRPS17 HOXA13 ERP29 RAB40B CLDN23 ATP9A ISG20 PRKCH DRAM1 ROR1 NFKBIA CEP41 VIL1 CALML4 TRIM29 POM121C NR4A2 RNF213 MCEE DDX60 PHLDA1 OXR1 DGCR2 SMAGP BLM SKP2 SOSTDC1 ZFP90 TFPI SIGMAR1 SLC30A7 HLA-E ETV6 CSNK1G1 SEMA4G HSD17B11 CDK10 PSMC3IP MAOA KLHL12 POLE4 BBS2 ADPRS TNPO2 LANCL1 PBX3 PI3 ABCF1 TMEM45B MCTP1 TMEM141 IMPA2 JAG2 USP5 SDC4 PER2 IL4I1 NAAA IFITM1 APOBEC3B SH3RF2 TMX4 ZMYND11 ARFGAP3 EGFR STRN3 CGN IFNGR1 ZNF524 TSHZ1 ELOA ARHGAP1 NUP37 JAG1 SERPINA1 BAIAP2 MNS1 FAM53C PRSS2 UXT SH2B3 LAMB3 SMS ETNK1 HPS5 MYO5C DEF8 SYT13 TLE5 NAMPT PSMA1 MRPS27 ZNF613 KRT17 PARP14 DHRS1 DUT PFN2 RFC3 SIAE TTR GPRC5A PLPP3 LHFPL2 CXCL1 ZNF35 PPM1H EBP PSME4 FANCL RPA3 CYB5B BIVM IFI27 PSPH MEIS2 KIFC1 ALKBH3 SDC1 UPP1 MYH10 PIK3R1 PSAT1 PLEKHG3 OIP5 PPCS ANGEL2 FAM149A FAM133B AP1S1 FOXA1 NDUFA3 TRAPPC2L MRPL24 ARID3A LMTK3 ZNF593 STXBP6 ERBB2 OSTM1 TMEM101 GNA15 UBR7 SERGEF UTP6 TRIM21 ITPRIP ZYG11B CLK3 PPDPF IGFLR1 MAPK6 NEMP1 HDDC3 PXMP2 PDGFB CCNE2 CHCHD7 CDX2 TNFAIP2 HES6 AMZ2 IL20RA PGM2 ATG3 CCNB2 KLK10 PNKD AKR7A3 SLC27A3 CYB561A3 HSPB1 SPAG16 SOD2 TMEM217 NCAPD3 DCUN1D3 DTL MTMR9 NNMT SLC25A22 CHN2 PXYLP1 CCL20 IRF1 EIF3F CENPM TAF13 NQO1 LRRC8A RNF149 MSRB1 GBP4 SESTD1 MCCC1 PSMG4 GSDMB P4HA2 HNRNPH1 IFIT2 CXCL16 HMGB2 GMNN CCDC85B LIPG SLC44A2 KCTD5 ARID4B RGS17 PIK3C2B NT5E CYP2J2 PMF1 RPA1 TNF GLA FOXO1 IFFO2 PPL STEAP1 ISL1 TRIM31 TRA2A DDX19A SOX9 ARHGEF17 DFFA TYK2 LAD1 TOP2A BIRC3 TMEM120A DNAJB9 NUDT7 PAQR4 SDR16C5 HS3ST1 SEMA4D SLC28A3 MYCBP2 PROX1 CMPK2 PHKB MGST3 FSCN1 NAPRT GSPT1 MTSS1 HLCS NFE2L3 MTA3 GATD1 ETFB SPIN4 HOXC4 TMEM181 OTUD4 ACAA1 MGST1 CTNNB1 BRSK1 ASIC1 GGCT LAT MAD2L2 ITGAM PIGP TMEM170A TMEM168 BBS1 ITGA2 HOXB3 CTPS2 RASEF ANG FIGNL1 ZDHHC14 TBC1D31 ORC3 IFNGR2 TOB1 NEDD9 SAE1 CD44 IRF6 STAP2 RDM1 SPG11 PLCG1 RHOU SLC7A2 MAP7D1 SMYD3 ACAA2 JSRP1 GARIN5A SLC27A2 IVNS1ABP DYNC1I1 UBASH3B HERC6 C4BPB VGLL4 ITPRID2 LASP1 SMAD3 SCRN1 TIPARP POP1 OGG1 SH3BGRL2 MT1F EBNA1BP2 EIF3L PGD LMNB1 SMARCA2 CLIC3 IQGAP2 FBP1 VMA22 BTBD16 LPCAT4 VEZT CDC25A MND1 ATP5MC2 SYAP1 CEP78 TMEM39A IFIT1 SLC25A28 ADH1C KCNK1 MTMR4 ADPRHL1 MT2A PHLDA2 TBL1X TMEM140 ACSF2 DENND5A GINS3 PDZK1 NINJ1 SAV1 CXCL10 DYNLT2B ADGRG5 PITX1 PARP8 CNGA1 DCAKD SLC25A25 GBP2 LAGE3 SSPN MARCHF3 COL12A1 SLFN5 ARMCX3 ENDOG RAET1L XKRX DNAJC9 ABCB6 NDUFS4 PECR CDK2 ARL6IP4 MDC1 C2CD5 ECHDC2 NFKBIB WNK4 SEC23B B3GALT4 CLEC3A ARHGAP17 LCLAT1 TINAGL1 NOL6 RHOB SDCBP PRR15L UHRF1 FGD6 ALDOA FOSB FCSK SQSTM1 DNTTIP1 CDCA5 BAIAP2L1 TIPRL SLMAP MAK16 TNFRSF21 SVBP PSD3 TMEM138 ZNF680 GOSR2 SERPINB5 YWHAE ZNF792 CSPG4 GSTK1 CAPN9 UBE2T NOX1 RIPOR1 IFI44 SP100 REG4 PFKFB4 ASS1 CDCA7L SLC35B2 GJB4 TAP1 NCOA4 EPSTI1 TNS3 KLHL3 ITFG1 NEURL3 HELZ2 HIF1A BAZ1A TMEM132A PPP2CB STING1 COA3 A4GALT MAD2L1 CCDC88C SPHK2 DHX9 DMTF1 BHLHE40 KIF20B CDC45 PTPRA TMEM117 TOMM34 LAP3 BARD1 AEBP2 H2AC20 ISG15 KIAA2013 MTMR11 CDC7 SMC4 SLC40A1 DHRS9 CIAO2A AP3B1 NHSL3 ZNF189 CEP55 GPAA1 AGPAT2 ZBTB4 DDX31 LAMC2 TAP2 ARID3B PRRG1 UBE3B RFC4 CDCA7 CARD10 LIN9 CASP7 CXXC5 CCL5 HOXB5 CYP1B1 TNIP1 CIRBP SYT7 DPH2 COBLL1 MYO9A CHRAC1 NIPSNAP1 AIF1L DEPTOR LACTB HOXB7 RBM45 CX3CL1 SPRR1A SREBF1 MT1E OAS3 ZHX1 UGCG LYN FLNB ALDH2 PARP1 STAT2 PCK2 ASCL2 PCNT IL22RA1 GSTT1 USP42 KBTBD2 SBSPON MECOM GABPB2 RRP9 CYP3A5 PHETA1 EIF2S2 PDZD8 NAGLU LARP1B PTPMT1 HLA-B EFHD2 YY1 TTC13 ACSL5 FOXRED2 NUB1 TXNDC12 KNTC1 PMM1 CHST4 DNASE2 SERTAD2 CAB39 DCTN3 WFDC2 MOB3C NECAP2 CENPU DNAJC22 PAAF1 VIPR1 SPPL2A KLHL36 STAT6 PSMB2 CLIC4 FTO GALNT12 SLC25A1 ADAR PLSCR4 DHX58 ZNF395 PGM5 IL23A RAP2C DVL2 TICAM1 SCYL2 SCML1 TMEM139 GNAI1 SAC3D1 NUP133 MTIF3 AHCYL2 BHLHE41 TYMS SIVA1 ENC1 PTGES RBM28 CDC42EP2 SIN3A CCDC117 TGFBI ASB7 THYN1 MGST2 ILK ACER3 TM4SF1 SLC41A3 NISCH LDLR PRELID3A NDRG3 RBM26 VPS52 STMN1 GCH1 CEBPA TBL1XR1 RMDN3 MTMR14 PWWP2B CCNDBP1 RINT1 ANKS4B PSMB9 PSMA6 SLC39A8 FGFR3 NIFK PDGFC COMMD8 ELMO3 TRIB1 SVIL NUDT2 BID DTD1 TGIF2 CAMK2G BCL7C PNPLA6 DET1 ARHGDIB PCBD1 OSBPL7 RAPGEF5 VRK2 TM7SF2 MTMR10 GCHFR IRF7 TAX1BP1 GET1 KDELR3 DUSP1 SPOP BANP PGLS LEPROT DCBLD2 HERC1 CASP2 B4GALT5 SERPINA3 BCL6 ZHX3 HACL2 PIGZ COX5B TMTC2 GRTP1 DUSP11 AFAP1L2 NELFE CRTAP MAP3K2 RPS27L POLR3GL GGT6 GPR160 SNAPC4 LGTN PPT1 BTBD2 RAB22A STK40 ICAM1 PARP9 SEC61B DPM3 NUP62 SUV39H1 CCDC102A HAUS1 TECR PSME2 CRACR2B RRP8 DPY19L1 DCK POLQ G6PC3 RAB5A INPP5A FEN1 TK1 RNASE4 MED30 TRIM56 CCNF NSL1 FLOT1 DDAH1 DNAJB11 BAMBI CHMP2B PAQR5 KITLG RPS6KB1 TOX3 CCL22 IL17RB CNKSR3 ALG10B SCAPER CFB EMP3 DNAJC25 CFDP1 PRPF4 TSPAN5 SLC7A7 ZMYM3 DSN1 PRRG4 ITGAV UBAC1 NDUFB7 CD59 MCM4 ANXA13 GJB2 RAD51C LGR4 CXCL11 NAA15 HACD3 PARP12 CAMSAP2 CD74 TMC7 NT5C3A RAC2 CD83 NECTIN1 CTHRC1 ITPRIPL2 PTOV1 GRK2 RASSF6 MMP7 RAB1A ABLIM3 NFU1 PODXL ANXA9 PEA15 AVEN NDUFA1 APPL2 COQ2 PANX1 NYNRIN TYRO3 AQP5 TDRD7 MMP15 ZNF581 CNOT9 CLCN3 EIF2AK2 KLF6 ZC3HAV1 FOXC1 SNTB1 PSMA5 PKDCC EPN3 PRDX5 HAT1 HOPX HAUS4 RAB2B TLE4 CIMAP1C ETS1 DDX54 TAB1 RAB10 CROT LMBRD1 SHMT1 NIP7 NIPA2 VSIG2 SYTL2 SLC37A1 RFC2 SLC44A3 LTB NME4 TMED5 PROM1 SLC25A24 ZNHIT3 PLEKHA1 OVOL2 CHUK MTARC1 PHF11 OPTN SGK1 DCAF6 JUN FYN BCKDHB STK24 KLHL42 FUBP1 TTLL12 ACCS PSMB8
Column: jjaa022_suppl_supplementary_file_2.xlsx-Validation_TNF_6h-Unnamed_1
Caption: I IFN signature genes that encode antiviral and inflammatory mediators32,35 [Supplementary Figure 1B and **Supplementary File 3**]  Click here for additional data file

Paper: PMC7392169 (part 3 of 4)
